Paper: PMC12006049
Source: Rummagene, which extracts columns of genes from supplementary tables. Genes are given as human symbols even where the study used another organism, and not in the table's order.

Column: fphar-16-1523689.nxml--miR-3613-5p
Genes (5): AQP4, PAQR5, HSPB7, ERBB4, PTGER3
